Source: Rummagene, which extracts columns of genes from supplementary tables. Genes are given as human symbols even where the study used another organism, and not in the table's order.

Genes (28): ADH7 ALOX12B ALOXE3 ANXA9 ASNS ASPG BNIPL CLDN8 CSTA CYP2S1 ECM1 ENO2 FUT2 G6PD GCNT3 GNGT1 HPSE LY6G6C MUC15 NQO1 ODC1 PI3 PRSS3 PTGR1 SLC7A11 SPRR1A SRXN1 TXNRD1
Column: 12885_2022_Article_9722.nxml--Gene
Caption: (Table 4). The downstream effector of CAFs contained FAP, IGF1/2, PDGFs, IL6, TGFβ, LIF, NT**5**  The correlation analysis between the expression of SPRR1A and ALOX12B and the expression of cancer associated fibroblasts effectorADORA2BCCL2CCL5CXCL12CXCR4FAPIGF1IGF2IL6LIFNT5EPDGFAPDGFBPDGFCPDGFDTGFB1TGFB2

Genes (17): ADORA2B CCL2 CCL5 CXCL12 CXCR4 FAP IGF1 IGF2 IL6 LIF NT5E PDGFA PDGFB PDGFC PDGFD TGFB1 TGFB2
Column: 12885_2022_Article_9722.nxml--Down-effector_gene

Paper: PMC9241267
